Gene lists read by software from the paper's tables and supplementary files (Rummagene). Names were converted to human gene symbols, whatever the organism studied; row order is not kept.

Genes (145): A1BG, A2M, AFM, AGT, AHSG, ALB, AMBP, ANPEP, ANTXR1, ANTXR2, APCS, APMAP, APOA1, APOA2, APOA4, APOB, APOC1, APOC2, APOC3, APOC4, APOD, APOE, APOF, APOH, APOL1, APOM, AZGP1, B2M, BPIFB1, C1QA, C1QB, C1QC, C1R, C1S, C1orf56, C3, C4A, C4B, C4BPA, C4BPB, C5, C6, C8A, C8B, C8G, C9, CA6, CAMP, CD5L, CETP, CFB, CFH, CFHR1, CFHR2, CFI, CLU, CNDP1, COL18A1, CP, CPB2, CPN2, DCD, ECM1, EFEMP1, F10, F12, F13A1, F2, F5, F9, FBLN1, FCGBP, FGA, FGFBP2, FN1, GAPDH, GC, GPLD1, GPX3, HABP2, HBA1, HP, HPR, HPX, HRG, IGFALS, IGFBP3, IGL, IHH, ITGA2, ITGB1, ITIH1, ITIH2, ITIH4, JCHAIN, KLKB1, KNG1, KRTDAP, LBP, LCAT, LGALS3BP, LPA, LRG1, MASP1, MBL2, MMP9, MMRN2, ORM1, ORM2, PCYOX1, PF4, PF4V1, PGLYRP2, PLA2G7, PLG, PLTP, PON1, PON3, PPBP, PROS1, PSAP, PZP, RBP4, S100A9, SAA1, SAA4, SELL, SERPINA1, SERPINA10, SERPINA3, SERPINA4, SERPINA6, SERPINA7, SERPINC1, SERPIND1, SERPINF1, SERPINF2, SERPING1, SPARCL1, TF, TFPI, TTN, TTR, VTN, VWF
Column: mmc2.xlsx-2_Shotgun_Detection-Nr
Caption: Supplemental data

Genes (36): AHSG, ALB, AMBP, APOA1, APOA2, APOA4, APOB, APOC1, APOC2, APOC3, APOC4, APOD, APOE, APOF, APOH, APOL1, APOM, C1QA, C1QB, C1QC, C1R, C1S, C4BPA, CD5L, CFB, FN1, ITIH4, LCAT, MRS2, PLTP, PON1, PPBP, SAA4, SERPINA1, THRB, XPNPEP1
Column: mmc2.xlsx-3_DIA_Raw_data_areas-sample_nr; mmc2.xlsx-4_DIA_data_normalized-Unnamed_2; mmc2.xlsx-4_DIA_data_normalized-Unnamed_15; mmc2.xlsx-4_DIA_data_normalized-Unnamed_29; mmc2.xlsx-4_DIA_data_normalized-Unnamed_43; and 4 more
Caption: Supplemental data

Paper: PMC9720336
